Paper: PMC7283616
Source: Rummagene, which extracts columns of genes from supplementary tables. Genes are given as human symbols even where the study used another organism, and not in the table's order.

Column: fphys-11-00535.nxml--Name
Caption: of Parkin and finally (iii) by regulating the level of proteasome activity and autophagy (**Table 1**)  Deubiquitinase enzymes and Parkinson’s diseaseUSP8USP14Ataxin-3USP30USP15UCH-L1USP9XUSP24
Genes (6): USP14 USP15 USP24 USP30 USP8 USP9X
